Gene lists read by software from the paper's tables and supplementary files (Rummagene). Names were converted to human gene symbols, whatever the organism studied; row order is not kept.

Genes (969): SEMA3D, AUTS2, OVOL2, MUSTN1, NTRK2, STXBP6, C1orf210, SERPINA1, SPATA13, CD9, CPNE8, ACBD6, TXNDC16, USP54, PRDM6, TIAM2, WNK2, THADA, CDK6, PDE7B, PLCH1, FRMD5, VTI1A, SUMO1, C1QTNF8, SUPT3H, RBM38, FGGY, CUX1, SHISA6, CD5, AFF3, MAPKAPK3, XYLT1, PDE8B, TMEM132E, GHR, MED27, SPHKAP, RAPGEF5, NCALD, CARD10, MEGF6, SRGAP3, TMTC4, RTL9, IL1R1, UNC5D, HMGA2, ACTA1, HOXB9, CDK14, SFRP1, CACNA1G, MKNK1, GPRIN2, CCSER1, GPAT3, AGAP1, ACOX3, PIGR, GNG7, GAL3ST2, VWF, FBXW4, COL9A1, UNC5C, TGFBI, C3orf52, METTL24, TNFRSF13B, GALNTL6, LDB3, ESRRB, KCTD14, GIGYF2, JADE2, NTM, DNPEP, SLC39A14, E2F3, CSMD1, ASCC1, ARB2A, SORCS1, AKR1C8, ARL15, CFAP77, PPP1R14C, HS3ST4, SEMA3A, RARA, GLIS3, POU6F2, FUT8, PTCH1, ECM1, RORA, CD109, TG, PLPP4, COL19A1, ACACA, SCUBE1, LMLN, L3MBTL4, AGAP3, MAMLD1, RGS5, NHS, COL27A1, CYP2W1, KAT6B, PPFIBP2, TAF4B, GLI3, TBC1D22A, CNKSR3, GUCY1A1, MIA2, DAAM1, ANKS1A, NELL1, FOXO3, RFX2, KATNIP, SSBP3, KMT2C, WDR25, FSTL4, AGBL1, MGLL, COL4A4, XKR4, SPAG16, IL17RD, VANGL1, MEGF11, IQCE, TSPAN12, BCAR3, SLAMF1, MERTK, PRIMA1, NEDD9, EYA2, CACHD1, FCRL2, RARB, TSHZ1, PITPNA, PRKN, UPB1, ST8SIA6, AKAP6, RAB30, PHF2, ACSL6, SLC25A12, CLYBL, APPL1, DTX4, FLT1, PAX3, ACBD3, MAGI2, COL28A1, BCAS3, MICU3, ART1, FMN1, CELSR1, TMEM165, COL17A1, CAPZB, MYOF, LAMB1, TXNRD2, NFIC, ZNF423, SNX12, KIZ, EGLN3, PEX14, NUP93, KCNT1, POU2F1, CACNA1D, DPH6, ERI3, GRHL2, NRK, ASRGL1, ATP8A2, BACE2, HPCAL1, LIPG, PLEKHG3, SERINC5, CDH4, DLC1, PCDH15, KDM4B, ACTN1, SLC3A1, KSR2, PRPF18, CCDC88C, PACRG, TTC28, CEP41, DIDO1, ZBTB20, DPYD, ADAMTS17, PDE9A, CACNB2, ITPKB, SNRPE, BICD2, CFDP1, HSD17B2, CCDC191, TCERG1L, CDH22, B3GALT5, SKI, RPS6KA2, PDZRN4, LRP8, TBC1D1, FNDC3B, MPP7, RHPN2, CEP162, HOXC4, INPP5A, FRMD6, FHOD3, PHLDB2, PTPRM, CASZ1, PRKCE, EPHB1, SOAT2, STARD8, ZNF143, PTPRD, AP2B1, UVRAG, ABCG1, PRKCA, TLE1, PRELID3A, NEDD4L, SLC18A1, PAPPA, PITPNM2, VAV2, ALPK2, PIK3CB, RGS12, TNFRSF19, SEC14L5, KAZN, MTOR, SLC6A18, MRPS6, RGS7, SH3TC2, MYO18A, SAP30BP, EXOC6B, ZFHX3, SEMA3C, DAPK2, ZDHHC17, DSCAML1, HERC1, CPA6, PRTG, RXRA, KIF21B, MPZL1, S100P, NF2, CYRIA, A3GALT2, DMRT1, CDYL, ABCA4, SULF2, DUSP22, SOBP, DAB1, PDE4D, CPNE4, JADE1, CLDN11, SMIM13, MLLT3, GSE1, PAX7, FGD5, EFHC2, CLEC16A, PREX1, FHIT, KDM8, CACNA2D3, SH3BP5, ADARB1, RBFOX3, SVIL, GFOD1, GALNT13, COL26A1, PAK3, SCML2, KIRREL1, MTCL1, RNLS, TSHZ3, CCDC83, C1orf21, NDRG1, WWOX, ARID3B, RAD51B, ABCC3, ZBTB16, SLC8A3, BLCAP, NPPA, TAFA1, RFX4, KCNIP3, GALNT18, ZNF608, FAT3, PHEX, ICE2, WNT7B, VPS13D, TMEM154, ITPKC, DOK5, MICAL3, KIAA0825, AAGAB, ABLIM2, TNR, AFAP1, MCTP2, SSUH2, TTLL11, GRAMD4, MAD1L1, PIWIL3, ZNF101, SPATA2, RGS6, STON2, SLC9C2, VPS35L, THSD7A, PCED1B, TMEM132D, AJUBA, MSI2, SND1, EXT2, IQGAP2, DOCK8, DSCAM, RGS9, LMX1B, EML6, CPVL, KREMEN1, ARMH3, LMO3, CLNK, WBP1L, CHCHD6, SHROOM4, RPTOR, ATXN7, FFAR4, GLUD1, MEIS2, SORCS2, COL4A2, CBFA2T3, PSMB5, RYR3, CSRNP3, ERC2, GPR157, TP53BP2, SLA, COL18A1, DSG4, ARHGAP26, ZNF831, NFASC, ENOX1, TRPM5, RADIL, TTC3, CAMKMT, SLC1A1, SALL2, PAX2, MAP6, ZNF674, CHST3, FRMD4A, SF3A1, POLR3B, NHERF2, FAM53B, ITGB5, SLC37A3, MADD, F13A1, ALPK1, RERE, BSN, HADHA, FLRT1, CPA2, FOXP4, KLHL6, DPF3, MALT1, MORC2, SLC26A2, EYA1, ZC3H3, TPRG1, CSTPP1, SLC18A2, ROR2, DIP2C, EBPL, ASAP1, TCAIM, EPHA7, DENND4A, DAB2IP, HS6ST2, LEPR, CDK15, SHISAL1, FAM168A, SH3PXD2A, POC1A, SMG6, AMPD3, URB1, RANBP10, ZFPM1, PKNOX2, SHB, NEMP2, CMTR1, TANC1, VANGL2, SLX4IP, TBX1, G6PC2, GREB1, CSNK1G1, C17orf67, ZMAT4, PLIN1, CAPN13, YPEL2, SLC25A26, CFAP61, ESYT3, GLT8D2, DLGAP1, LCA5L, GMPR, DGLUCY, HERC6, FAM178B, WDR7, FAF1, RAB3D, NRXN2, GABRG3, HECTD2, DNAH11, SNX29, MYO18B, KCNH1, KCNIP4, ANO10, CTIF, GALNT15, HUNK, ACSL5, CARMIL1, SETBP1, MYO1D, KDR, TMEM132C, ROS1, PIEZO1, CRACDL, FBXO10, GPC3, STOX2, TTLL3, COL23A1, LDLRAD3, ANKRD6, IQCK, SMOC1, MYT1, PDIA5, FSHR, UNC13C, FMNL2, GATB, AFAP1L2, HOXA3, QRFPR, SLC24A4, RTN1, MCU, CFAP54, IGDCC3, KLHL26, CFAP20, DGKB, GUCY2F, MCCC2, CDH23, TET3, RNF43, DOT1L, TBCEL, COMMD1, NOL4, HS3ST3B1, FTO, CD6, OPCML, OR6V1, TBC1D2B, KCNK10, RBFOX1, TMEM120B, FGF6, MID1, GRK5, CCBE1, CADM1, NF1, ITPK1, ITPR1, HOXA6, MSRA, ST8SIA2, KLHL29, SEMA5A, GABRB1, ASIC2, SIX1, KRT75, PAX6, KCNMA1, SYT1, MACROD2, KCNQ1, MRPL14, ALDH1A2, ARAP1, AVEN, CNST, LINGO1, PDGFD, MROH7, DACH1, COL14A1, SOX6, CUBN, DDR2, TMOD3, ANOS1, LRIG3, ADHFE1, SCFD2, CA4, LHFPL2, ARFGAP3, TRERF1, DOCK2, KMT2A, R3HDM4, MYO3B, LRRFIP1, HOXD3, PDE10A, ADCYAP1R1, PPARGC1A, TRDN, TWIST2, GZMK, ZMIZ1, INPP4B, SPON1, BCL2, RPGRIP1L, ABHD6, ADAM18, WLS, CAMTA1, IGFN1, GALNT2, EML1, PRSS23, RBM19, ASB4, RPA1, SMAD2, ESRRG, ELP4, NAV2, ATP8B4, ABTB2, LRMDA, HPSE2, MYLK, MAP7, EHBP1L1, CLDN14, PALLD, ARHGAP24, ADAMTSL3, SNX19, WDR1, FAM120A, ITLN2, HIVEP3, PON1, PIP4K2A, ALPL, CGNL1, ZNF438, SYT6, BNC2, CAPRIN2, PLCB4, ADCY5, SPSB4, UBE4B, NEBL, CPQ, HNF1B, AXIN1, SCN8A, LYPD6B, NAV1, TEAD1, RXRG, BTBD1, AMPH, TFEB, DCAF5, SPOCK1, CHIC1, GLYATL1, MAML3, ECE1, HOOK2, KCNB2, KCNJ10, TYW1, WFIKKN1, HOXB2, LARGE1, KCTD1, CD99L2, VEPH1, TOGARAM2, EHF, FLRT2, AFF2, TASOR2, RIPOR2, AMBRA1, ANKFN1, ADCK2, TENM4, TMPRSS4, BAIAP2, XIAP, AIFM3, BMPR2, RIOK1, WDR91, ARHGEF26, IRAG1, SPOP, TXNDC11, HTR1F, CCDC91, GRID2, PLEKHA6, PRICKLE2, MBIP, ELL2, DNAH14, DST, TLE4, HYDIN, ELL, CAMK2A, ADARB2, PPP1R13B, SCUBE2, KCNQ5, SOX5, ST8SIA1, STUM, CTDSPL, TRPC4, ME3, FAM110D, BOC, ERICH1, ATF7, ANTXR2, HOXC8, SPPL3, HDAC8, ZCCHC24, ECHS1, EPHA5, GLRA1, PLCXD2, KIRREL3, KIAA0586, CRTC1, ALK, SLC1A7, TMTC1, PRLR, BAHCC1, ITPR3, ATXN1, RTL4, TNC, DHRS12, ROBO1, GALNT9, NPAS3, ENOX2, PLBD2, RNF152, TOM1, GRIA1, PALM2AKAP2, MAGI1, TACC1, WNT7A, MALRD1, KIAA2012, SLIT3, RTN4RL1, EBF2, ANXA4, ZHX3, CTNNBL1, ARK2C, UTRN, CEP250, RCN2, KIF26B, LIMK2, COL25A1, ACSL3, FRAS1, LMTK2, SHROOM3, SNAP29, LEKR1, LDLRAD4, NRG3, SPECC1, LIN28B, FBXO41, BMPER, SRRM4, STARD13, DMD, CREB5, KATNAL1, DRC1, LAMC3, MEIS1, SLC14A2, ACKR2, EEFSEC, JCAD, GRIN2B, HOXC9, MT2A, ASPG, SLIT1, DGKD, AOPEP, UBASH3B, CHST13, LMF1, ZNF503, ASS1, EXOC6, TNFRSF8, ARFIP1, DNAH9, OSBPL9, FRMD1, SNTG1, KLHL42, RGS3, ANO2, WHRN, ITFG1, ONECUT2, TTC7B, ETV5, PPM1H, MAN1C1, MIDEAS, KCNJ13, GPC4, ATXN10, DNTT, BFSP2, MOK, RAP1GAP2, PLXNA2, CD247, CHRM3, CCDC117, CACNA1S, ODAD2, SKAP1, CLSTN2, TP73, TSC22D3, DOCK5, DRC11, YEATS2, GREB1L, SLC26A5, RNF220, PRDM16, RELN, BMPR1B, SCD5, SPRED2, WFDC8, PHACTR3, CUX2, RIT2, LRP2, DZANK1, RDH10, ADPGK, CNTNAP5, PRKG1, EPHA4, ERG, ADK, ABCA13, NTN3, PDE4B, PADI2, ZNF484, GGA1, LEMD3, GPR20, CEP164, TMEM8B, HEG1, MYH11, PXK, ADGRD1, C16orf96, HDAC4, RASA3, ADAMTS18, HOXD8, CNIH3, EPHB2, AK8, DLD, ADAM12, LAMC2, PIGU, HIBADH, TRIQK, GSTCD, PIWIL4, PCDH9, CACNA1C, CRTAP, SPARCL1, CNNM2, DISP1, BTBD9, MPZL3, BPTF, HIGD1A, SORBS2, ZNRF3, CEMIP2, CNOT10, TSPAN9, TGFBR3, PTPRT, USP3, DNMT3B, SNX31, PTPRA, HOXB3, SFMBT2, PAK6, MOSMO, AGPAT4, LMX1A, GNAO1, LIN52, GLIS1, TCF7L2, DOCK11, PPP2R2C, SGPP2, GFRA3, SV2B, CACNB4, GRHL3, AFG1L, SEL1L3, NRG1, PLEKHA7, PSMA1, DNAJC24, FAM117A, GALNT11, CPNE2, FRMD7, TACR1, SLC25A21, CNTN1, EBF3, COL4A6, ERC1, KALRN, GMDS, NKAIN1, SLIT2
Column: pbio.3000221.s009.xlsx-Table_S3-Genes_associated_with_accessible_chromatin_in_control_and_MEKi_condition_on_D5_and_D6
Caption: genes, identified 2,193 regions with additional chromatin accessibility following MEKi treatment (Fig 4E and **S3 Table**)  List of genes associated with open chromatin regions comparing control and MEK inhibition conditions on day 5 and day 6 of the in vitro neural differentiation.(XLSX)  Click here for additional data file

Genes (2088): KCNE1, HSF2BP, PLXNA3, LRRFIP2, CBFB, ATRNL1, IGSF21, MAGI2, ADARB1, FER, PDE1A, DEPTOR, CPSF1, IFI16, STPG2, NEO1, UGT2B11, F13A1, ZC3H12C, YPEL2, RAD54L, FAM156A, ATP6V0D1, ETFA, GALNT17, ANO10, BMPER, L3MBTL4, DENND5A, TMPRSS4, DPH6, PALLD, CFTR, ADK, LCA5L, RIOK1, DAB2IP, UTRN, ANGPT1, SAMD11, CHD1L, OLFML1, SERINC5, PAX2, COL13A1, AQP9, ATG4A, PLCXD2, GZMK, ELP4, CHN2, SOX6, FAM107A, PRKG1, GALNT2, TCERG1L, RIPOR2, B4GALNT3, LRRFIP1, PLEKHG3, RFLNB, SHROOM4, SPINT2, PHACTR3, PEX7, SPTLC3, RDH10, TRIQK, PINX1, NDUFAF2, SNX24, DCAF10, AP2B1, PHEX, SH3PXD2A, PKD1L1, RPS10, PRPF18, UMODL1, CA4, STON1-GTF2A1L, CHRM5, EHBP1, USP7, FJX1, CD101, SLC24A3, TECTB, GAN, XIAP, PLD5, VTI1A, MIPEP, ZSWIM6, TP53BP2, GRM7, LRFN2, ITGB5, THSD7A, CENPP, MPP7, CSRNP3, PAPPA2, CNNM2, NDUFV3, MAPKAPK5, STRN3, SLC1A7, ITPKB, DYM, CIB4, IQCE, EPB41L2, LEKR1, ARK2C, MYO10, SORBS1, RASAL2, ITGA10, KIF13B, LIPC, HBE1, NRK, PLP1, CNTNAP5, CCDC117, STAG1, KSR2, PSME3IP1, PTPRT, NBPF20, TANC1, AXIN2, DIS3L2, KIZ, SMAD6, PACRG, PSEN1, SPATA13, CALU, PIGR, ATP8A1, BLCAP, STARD8, DRC9, PDE7A, WDR25, ZNF69, UXS1, TOP1, ALK, GTF3C3, MPRIP, LRIG3, NCALD, ARHGAP15, TRAPPC9, ATP8B1, EXOC4, SLC1A1, FBXO34, TASOR2, AMBRA1, ABLIM2, CRELD1, EML6, SPOCK1, MGMT, KLHDC2, POLR1A, MROH7, PRKCA, DTX4, KATNIP, KAT2B, SLC6A18, LMTK2, DPYSL2, PADI2, FTO, HMCN1, ZNF385B, PKP4, FBXO10, ATXN1, TOX3, TBC1D2B, SLC39A14, CDH13, SYAP1, MBOAT2, BNIP2, TTLL11, MGLL, SEC14L5, MAPT, AKAP6, DNAAF5, COMMD1, DNAJC18, GMPR, SALL2, ACSL5, ADAM19, CD109, NUP214, DHRS12, SAP30BP, CPA2, ARSB, APBB2, EFNB2, DOCK8, SLC22A15, FSTL1, COBLL1, ADAMTSL3, CPNE4, ENO4, PHLPP1, COL6A5, ITPKC, MYLK, FIG4, ANO3, COL22A1, NALF1, TANGO6, RUFY1, EPB41L3, DENND1A, IRAK3, CCDC3, SRGAP3, DDX27, STK32A, COL4A2, TNRC6B, CDH22, TAF1, MVP, ZNF438, CHM, DOK5, COL28A1, ZNF431, FUT8, EPHA5, WDR82, SPIDR, LMO1, PLXNA2, TAB2, TMC2, KALRN, ENOX2, PTPRD, NUP93, DPYSL5, RIMS2, TMCC2, STAC, DAPK1, CACNG3, GRK3, UTP20, NKAIN3, LMLN, TRPM8, DENND5B, IGF1R, HS6ST2, EFNA5, EBF1, PIWIL1, AIG1, CYP27A1, AGMO, PPP1R13B, ADRA1B, ERBB4, VGLL4, RUNX1, JADE1, NCBP1, PDE8B, HNF1A, MYO9A, SHISAL1, TMEM120B, LHFPL6, TGFBR3, LIPG, TCF7L1, MLLT10, ITGA2, FHIT, DGKB, TACC2, VPS8, DKK2, CDH4, IMPG1, SLAMF1, LUZP2, SNX9, CERS6, EXOC6B, BMPR1B, DIABLO, VTCN1, ARHGAP42, LETM2, BBS9, GAS7, NEDD9, GFRA1, NUMA1, PLPP4, ZNF710, FNIP1, FRZB, ACSF2, MSN, CSMD3, MTUS2, MED27, RGS5, RFTN2, ARL15, GALNT9, TBC1D5, ACAA2, CCDC91, UNC5A, BTBD9, SNX29, DMRT1, TNKS, SEMA3D, LDLRAD4, NHEJ1, SH3KBP1, COG5, KLHDC10, KANSL3, EXT2, C2CD3, OPCML, NMNAT2, ADAMTS2, CLIC5, HTT, ARSG, SCNN1G, IGFN1, ERCC6, ITGAE, SSUH2, SLC25A12, VWA3B, PELI2, ME3, RORA, OSBPL1A, VPS13C, RPRD2, SEMA3E, GREB1L, CKMT2, SUPT3H, SUMO1, DPF3, SCAND3, STIM2, TTLL5, ANO1, SKI, BRINP1, ONECUT2, PRTFDC1, EXOC6, POFUT1, GNG12, SCOC, TMTC1, SNED1, ZNF407, WDR70, EFCAB11, BNC2, FREM2, PIWIL4, PRIMA1, KMT2E, RALA, ZNF423, EFCAB6, ACSL6, C5orf58, MTCL1, TAF1B, ITGB3, CLTC, RHPN2, STK10, ARID3B, SCN8A, MYO3B, FHOD3, APCDD1L, RBM19, MED13L, COBL, FMNL2, ABTB3, METTL24, SLC25A21, NPR3, VDAC2, VSTM4, ZFYVE28, QRFPR, CD99L2, ADGRG1, AGAP3, CFAP20, PAX6, UBASH3B, ADGRG2, ST8SIA1, KIAA1217, CLASP1, ANOS1, CLMP, NID2, FREM1, COL14A1, TMEM232, SGPP2, EXPH5, CHCHD3, GMDS, EDRF1, BMPR1A, LHX5, ABTB2, JAK1, ROBO2, PARD6G, CCBE1, NF2, MID2, VPS13B, VXN, HPS4, UPP2, NVL, RCAN1, FSTL4, IQUB, PTPN4, FAM120B, KCNAB1, COL19A1, WDFY2, UST, ATP11A, PLXNA1, IL12RB2, DAPK2, STEAP2, ENTREP2, ZNF592, TMEM108, OVOL1, SLC8A1, CCDC85C, TRIM16, TBL1X, TRIM64B, SGIP1, VANGL2, PEMT, TTLL4, DLK1, HACE1, GLI2, TFG, GDPD5, CELSR1, FGD5, SDK1, ADAM23, WWC1, LIN28B, HOXD3, IL23R, SNX14, SLC24A4, GRM1, ASCC1, SH3RF1, CEP128, PRKN, ANO4, LVRN, FAM135B, USP30, LDB3, MALT1, KLHL6, EBPL, CALD1, CRACDL, RIC8B, KCNK10, WNK2, EPB41L1, CELF4, ASTN1, TAF2, DIAPH3, SYNE3, SERGEF, TBC1D1, DGKH, PITPNM2, RNASE9, MKNK1, TMCO4, EDA, MTHFD1, AHCYL2, HLCS, CALCR, MERTK, C12orf42, TMCC1, PLPP3, KCNH1, CIP2A, CNTN1, STAT3, MAPK14, UPRT, AOPEP, UCK2, TPK1, SFRP1, NFIA, MYBPC3, FAM168A, SLIT1, ABI1, AKIP1, PLCL2, PEX14, FAM194C, SALL1, HOOK3, GRB10, MGAT4A, SUCLG2, PREX1, POMT2, SLC38A6, MAGI1, DSCAM, VWA3A, ARMC8, FANK1, RBMS3, GAREM1, COPB2, GPALPP1, CACNA1E, GFOD1, TMEM14A, WNT9A, THSD7B, SH2D4A, FAM117A, OSBPL9, THSD4, FAM217B, KIAA1328, POLQ, STK39, RGS3, SLC35F4, ACMSD, CCNY, KCMF1, DNAH11, PFKP, SYNRG, RGS12, MMS22L, AKR1C2, WFIKKN1, G6PC2, CR1, ETV1, BRINP2, FBXL7, GIGYF2, TSPOAP1, ERICH1, DTD1, KRT75, SORCS1, MEIS1, SIL1, DIP2C, NRG1, CDK17, PLEKHG1, CACNA1D, STK36, KCTD14, RTL4, FAM184A, SPNS3, CMC1, KIAA2012, MANBA, CLDN11, NFATC1, TTC29, AKAIN1, CSMD2, GNAQ, CGNL1, ABL1, ZBTB7C, SSBP2, ADGRV1, PTK2B, PDE8A, CLIP4, UMAD1, SOHLH2, MEIS2, ZNF521, DCLK1, UNC13C, BIN1, BCL2L15, DGKE, NEGR1, XXYLT1, NEDD4L, KLHL2, NUAK2, PAX7, MAP6, PAQR8, CLEC1A, ADGRF5, CHST13, ANXA4, PROM1, ZHX2, MAP1B, SPSB4, CEP126, GHR, MAPK10, HK1, RBFOX3, AHRR, CACNA1H, RAB38, TMEM150C, TLE1, SPAG1, MORC2, MARK1, LGI2, SOX5, IQGAP3, SHROOM3, SNX11, MAP7, HMGA2, SLIT2, STXBP5L, CMTM7, OSBPL8, ARFIP1, TMEM212, TTLL9, PASD1, ST6GALNAC3, ADNP2, SATB2, DGAT2, KCNQ1, OR6V1, FYN, PRKCE, FOXO3, MED12L, DOCK10, ZNF484, KCNK12, DCX, ASRGL1, LHCGR, SIK1, USP54, PRKX, PTPRG, RADIL, MARCO, NAV2, CATIP, CDH5, ZC3H18, SLC30A5, DACH1, TMEM255A, TNIP3, TMC1, MYH9, AP1G1, PON1, KANK1, CFDP1, REDIC1, SMOC1, PRLR, DMRT3, SKAP1, UNC5C, LIN52, TNFRSF19, EFHC2, ARHGEF26, FOCAD, SCARA5, CLVS1, LAPTM4A, INPP5A, MOXD1, AGBL4, UBE3D, KIAA0586, ACACA, FGF12, BAIAP2, ABCA5, ELOVL5, FGF6, FRMPD1, DNPEP, PUDP, PRKAR2B, FXYD6, PRKAG2, KIAA0825, DCC, PIK3CB, STARD13, ODAD2, TMEM132E, TFCP2L1, MYOM1, TMEM132B, RCBTB1, IQSEC1, ULK4, B3GAT2, DENND2A, KCNJ13, RBP1, ZFAND3, MARVELD1, RARB, ASIC2, CSTPP1, E2F3, MYH11, TUBB1, RARA, CAMKK2, LRRC32, ADCK2, OSBPL6, FARS2, HOXB2, NGEF, STAU2, ROBO1, SOBP, PRSS23, MELTF, PARVA, FOXP1, ERCC6L2, CADM1, NCOA2, FSIP1, DLGAP2, WDR1, ZDHHC14, CHID1, TTLL3, CASZ1, PTPN13, PTPN14, CCDC183, TNFRSF11A, VAT1L, MIDEAS, RAB30, MICU1, GPM6B, RNF152, PCTP, COX4I1, SCFD2, KANK4, LMX1A, MCC, ARHGAP8, ERC1, CARMIL1, FAM53B, OGT, SEMA4C, ENTPD4, SIDT1, EHBP1L1, CALN1, HSD17B2, GBE1, PCED1B, CCSER2, PAPPA, MVB12B, ACOT6, ACTL8, MYO5B, DGKI, MUSK, SGCD, PHACTR1, ADARB2, NXPH2, RPGR, RAX, ZFYVE9, GABRB1, ARHGEF11, TMC5, NOTCH2, SV2C, PARP16, EBF2, KMT2C, FKBP5, EDC3, ST8SIA2, HIVEP3, PRKACG, MTMR1, SLC8A3, GFPT1, KLHL13, VANGL1, ELMOD1, SMUG1, GABBR2, BASP1, MTHFS, ASTN2, PPM1E, HERC1, FRMD4A, LAMA3, RTL9, DLGAP1, DMC1, C1orf210, LEPR, ANK3, TCAIM, ADIPOQ, ARNT2, CNKSR3, LAMC1, PBX1, SNCAIP, TDP1, RP1L1, FAHD1, SEMA6D, AKAP8L, CHST15, AFAP1L2, METAP1, CDKL4, XPO4, CFAP61, ADAMTS19, ANKFN1, ESYT2, CTNNAL1, TBC1D22A, ARPP21, CPA6, DLD, NNMT, ARHGAP19, JAKMIP1, NAF1, PTCH1, CRTAP, NEK4, RGS6, MAP2K6, DENND3, MAPK4, SAXO1, SMS, GPR20, ARFGAP3, CDH23, APOLD1, STARD9, PRKCB, HHIP, ERP44, ABCC4, TULP3, KIF26B, PDE5A, ADPRHL1, EGFLAM, WDR49, ITSN1, NELL1, PLEKHA7, UBE2E1, ADGRD1, PLEKHA5, ATP8B4, PIP5K1B, IL37, PRKAG3, EPHB1, PALD1, NELL2, RRM2, GSE1, BTRC, CLCN5, HOXC8, FAT3, SUGCT, NFASC, MAPKAPK3, NRCAM, CHD7, TAFA5, PPFIBP2, B3GALT5, SH3BP4, ARSL, FBLN1, FSTL5, ROR1, TCF7L2, PCDH9, SCUBE2, PDIA5, LRP8, CSGALNACT1, DAAM1, AACS, SCML2, SNAP29, ENOX1, MAPKAP1, PAX3, C14orf180, SYT1, SAMD12, GALNT14, LEMD3, HUNK, ABHD2, SMYD4, EGLN3, TRHDE, IMPG2, RIPK4, DOCK5, PIWIL3, RSBN1, COLGALT2, SNTG2, FOSL2, EPHA7, ZNF503, HOMER2, PDE10A, TASP1, SLC49A4, STOM, NDRG1, CPEB3, FAM110D, MBIP, TNFRSF1B, TSLIG3A, TESMIN, CUX1, HMOX1, DIXDC1, MRPS25, TFAP2D, FZD8, BCL2L1, TEK, ARHGAP6, TNRC6C, C8B, CACNB2, PRKD1, ADHFE1, DLG2, DCAF5, TACC1, MAPK1, TSHZ1, NWD2, PTCHD4, PLCB4, KCNJ15, ABCA4, DIP2B, VWF, SHC4, DRC11, COG3, DOCK2, MARK2, RBPJ, AGAP1, KLF7, RXRA, RBM38, ABCB9, SLC38A8, NFKB1, FBXO41, GSG1L, IGSF11, MYO18B, SH3RF3, TEAD1, CCDC7, SPRED1, MYO1E, VAPB, TRPC6, MYOCD, PCDHAC2, POU2F3, PCLO, CTNNBL1, GABRB2, GUCY1A1, FRMD6, PCSK5, TMEM8B, GRM8, WDR7, ATXN10, KAZN, RIMKLB, CSRP2, BICD1, COL25A1, NEBL, LSAMP, PDE3A, SNX12, ST18, PPEF2, UVRAG, DGKG, PIWIL2, EIF2AK1, GASK1A, IL17REL, RFX4, CILK1, BFSP2, RPTOR, OLFM3, NT5C2, SHOX2, ACTA1, KHDRBS3, TTC3, ADCY5, TAFA1, CTBP2, DLC1, KCNIP1, ARMC9, KIT, KAT6B, DENND2B, MCF2L2, LRRC4C, LRRC7, SCAPER, DDX59, YEATS2, SSBP3, URB1, EYA2, ZNF608, ST8SIA6, DOCK11, ATP6V1D, P4HA2, NIPBL, RBM14-RBM4, C5, DNAJC24, ARL4C, UGT1A6, CHCHD6, RNF43, LHPP, CFAP46, SORT1, KREMEN1, FRMD5, SAMD3, GRIK1, BCAS3, MEF2C, KATNAL1, SCHIP1, KCNC1, SORCS3, KLHL24, RAC1, TUFT1, MBNL3, WAPL, TMTC2, CRACR2A, CTNND2, PLEKHG5, AGPAT4, STK17A, CEMIP2, AFAP1, SLC30A8, POLR2A, GRIA1, ARID1B, PDE6D, PPP1R9A, GLRA1, NFIC, TTC28, EIPR1, SLC37A3, ACTA2, GEMIN8, EXT1, PALM2AKAP2, COL23A1, PTPRA, GFRA3, TCF21, NGLY1, MADD, COL11A1, HADHA, FGD6, SPARCL1, ARMH3, KIDINS220, ICE2, CHRM3, FRMD3, CPQ, MACF1, SLC19A3, HTR4, CCDC191, GBF1, ARPC1A, PPP2R2C, SESTD1, SLC6A2, UBE2U, RAB2A, TBC1D19, FBXL13, ROR2, MRPS6, PDZRN4, DAB1, MAP3K20, SVIL, AIFM3, RNF144A, TRPM5, DMD, ZBTB16, GRIN2B, FRAS1, BSN, SCD5, USF3, LARGE1, FBXW4, RNF220, KCTD1, GPAT3, FNDC1, PLCG1, STOX2, CSRP3, CADPS, ADAMTS12, PDE9A, TBCD, TMT1A, IGSF3, MTOR, RAD51B, CAMK2B, CDH20, PDE11A, ZEB2, ZMIZ1, ZNF366, ECE1, SPHKAP, ARHGEF7, ASAP1, TESK2, KRT13, PPARD, TEP1, WHRN, QSER1, PITPNC1, FUBP3, SPATS2L, FAM174B, GLUD1, NTM, MTNAP1, GNAO1, TAF4, KIRREL1, ADCYAP1R1, PPP2R5A, MOCOS, CPVL, PAK3, MAP2K5, NR2C2, ECM1, LMBR1, IMMP2L, PLCB1, ANKRD44, SEMA3A, RPS6KA2, HNF1B, DPYD, INSRR, RHEX, IL1R1, CCDC63, CDK15, PTPRM, TBC1D16, TXNDC11, RBFOX1, GARIN1B, WDR72, PRND, KDM8, AGBL1, SPON1, RAD54L2, SLC7A8, PSD3, CPED1, PITPNA, NRG3, HERC6, RANBP10, AGMAT, ERRFI1, REL, LAMC2, CDK14, SMCO2, KY, ARHGAP26, MAML3, CYRIB, NSMCE1, ABCC8, PALMD, DTWD1, FMN1, GNAL, GCNT1, CSNK1G1, SLC25A26, LITAF, SH3TC2, NHS, CDIN1, CAPN13, UBIAD1, MEI1, ZFAT, TCF12, STK11, APBA2, POU6F2, CBLB, GSTCD, DPP10, SNX27, HAO2, BCAM, HTR1F, ZFHX4, TLN2, SHTN1, RELN, PCNX2, AMD1, ENTHD1, LRP1B, NCOA5, UBE2G2, CUBN, ZBTB20, WNT2B, CACNA1S, LMO3, DMXL1, DDX10, CAMTA1, GDNF, MOB3B, NF1, LRMDA, EBF4, TNNI3K, PPP1R42, SFMBT2, TP73, CPA5, HECW1, COL5A1, PXK, PTPRO, PPP2R2B, NKAIN2, CD9, FGGY, ASXL3, ARHGAP11B, DNAH17, ZNF831, WSCD2, GLI3, THADA, EPB41L4A, IGDCC3, IFNAR2, SOS2, NCKAP5, C1orf21, AXDND1, AFG1L, SLC28A3, TMOD3, NTRK2, TEX38, ANKRD6, SEC14L1, JAM3, PSORS1C2, KCNH7, TENM2, CDKL5, KIRREL3, CDKAL1, MAD1L1, TMEM184B, SPOP, RALB, FAF1, LARP1B, AFF2, ZCCHC7, ETV6, SPPL3, FRMD4B, ZDHHC17, AOAH, TRPM3, DNAJC15, TFPI, CNIH3, TUBA8, CDH2, SYN3, RAPGEF5, RBM20, CCND3, ARID5B, EHF, TNS1, PCDH7, GATA4, KLHDC8A, AVEN, DIDO1, TAF4B, R3HDM2, CD6, SHB, SH3BP5, MPZL3, MICALL2, PHLDB2, LPP, PLEKHM3, FBXO15, JAG1, LHFPL2, SETBP1, FARP1, ADAM18, B3GALT1, CD247, CFAP206, KHDRBS2, MECOM, MACROD2, PRICKLE1, GABRG3, AKAP12, MID1, MRPS18A, CRB2, TMEM132D, MFAP3L, TXNRD2, SNTB1, DNTT, ISY1, MNAT1, EDNRB, ECI2, CECR2, KDM4C, KIAA1958, LINGO1, PDZRN3, SDK2, LIMK2, PSMB5, ADGRB3, BOD1L2, GAL3ST2, CMTM8, SULF2, IGFBP2, TRDN, MAMLD1, NRP2, NUDT5, ZCCHC18, ATL1, KL, PKNOX2, MGAM, SLC2A5, PAX5, RNF216, SLC9A4, LRIG1, WASF3, CALCOCO2, ACBD6, ZFHX3, ASB4, ADAMTS18, ATP6V1C2, CBY2, LRRTM4, PPARGC1A, TMTC4, SLC38A4, CEP41, GALNT18, SCMH1, SMARCA2, PIEZO1, IL34, PARD3, CDC42BPA, GUCY2F, CLYBL, FARP2, LGR5, AQP1, SMPD3, ELMO1, CHIC1, PTBP3, WDFY3, SLC25A25, ADAM12, CRPPA, SLC16A2, WASF2, TPGS2, CDON, PPM1L, LCOR, LCAT, MCTP2, STON2, LY75-CD302, ABL2, SGSM3, PRM3, EYA1, ANO2, DICER1, WARS1, AKAP11, DROSHA, GRIN2D, TLE4, ANKS1B, VGLL3, H6PD, VPS28, ACTN1, LOXL2, UNC5D, SLC6A6, ZBTB24, TEKT5, UBE4B, XKR4, IGF2, ZBTB38, BACH2, NSG2, EFCC1, VPS13D, PPP2R1B, ERI3, RAPGEF6, BCL2, ITGA11, SEL1L3, UQCRFS1, CTDSPL, TNFAIP1, ESRRB, ZRANB1, CHST11, SLC29A3, LRRC8C, IL17D, MYO1B, GLIS3, ZNF618, CACNA2D3, NEURL1B, ERGIC1, NCK2, NPAS3, CNGA3, MCF2L, SLC24A2, SLIT3, RIT2, OPRK1, ZNRF3, COLEC12, TMEM185A, KCNN3, ST7L, MOBP, CMTM4, RABGAP1L, CAPRIN2, BOC, N4BP2L2, COL4A6, RNLS, MPPED2, CEP164, GLIS1, SNAP25, TPST1, SPECC1L, CFAP92, PTPRK, GARRE1, PRICKLE2, IQCK, MORC3, RIMBP2, TGFA, MSRA, KIAA0232, ARHGAP24, DCUN1D4, RAB23, KCNMA1, FBXL17, RASA3, SLFN13, PRDM5, RYR2, HPSE2, TRIO, PLBD2, LLGL2, EGF, GCK, MOK, TNC, RNF150, GPC4, LYRM4, CYB5R2, MICU3, GRM4, CREB3L2, LIX1, LMX1B, HEG1, TUSC3, CNST, DISP1, CAMKMT, CCDC88C, TRERF1, LPL, HSF5, DTNBP1, JARID2, LDLRAD3, DCDC2, ZNF678, CLDN14, SLC13A3, CACHD1, MMP28, ZBTB18, CRYZL1, BTAF1, PPP1R1C, OSBPL10, DNAH9, CASK, HDAC5, SLC2A9, CARD11, ADD2, SNX19, CLNK, SHANK2, NATD1, NAV1, TSEN15, MEGF6, VSIR, ARHGEF3, NRXN3, PARD3B, ZCCHC2, DNAH14, PYGL, ADAMTS17, CCDC175, SEMA5B, ANKS1A, CAPZB, GXYLT2, VEPH1, NGF, PDE4B, EP400, ASS1, SDC2, MYO16, CARD14, LAMB4, SLC3A1, PLPPR1, TSHZ3, ZCCHC24, IL1RAPL1, MYT1L, LAMA2, MRPS28, MUSTN1, ALPL, DRD2, CFAP54, CDH12, RAB11FIP2, TENM4, MAN1C1, CLEC16A, PTPRJ, CHST3, SLC16A9, PLEKHA6, CFAP77, NEK3, LTBP1, NINJ2, MLIP, KCNIP4, ITM2C, TMCC3, MALRD1, KIF21A, LHFPL1, DGKD, DHX35, PRKCH, DDR2, HECTD2, PDZD2, U2SURP, ACOX3, AKR1C8, ATP9A, RBFOX2, ZDHHC9, NEK9, B4GALT5, TMEM132A, PLEKHM1, CASP8, BTG4, KCNB2, SLC18A2, VPS35L, XPR1, KDR, COL27A1, RSU1, CCM2L, C6orf89, CLSTN2, PRIM2, DOT1L, AIMP2, NRG2, ERG, COL9A1, MREG, POC1A, KCNQ5, BCAR3, DYNC2H1, MACIR, FAM184B, TIAM1, METAP1D, POU2F1, ZCCHC4, TMEM132C, KIF16B, TRABD2B, WWC2, DIAPH2, CD5, HCRTR2, COL15A1, ERO1A, CNBD1, PLXNC1, KCNG1, PATE1, FLT1, ATP9B, SH3D19, PCCA, ATP8A2, ARAP1, STK26, LIMCH1, OR8J1, GPHN, WLS, PTK2, PRTG, ADAMTS9, SPRED2, GPC3, RXRG, RCVRN, ATP2B2, AMPH, TTC7B, CADM2, ALS2, NOS1AP, EIF4G3, ZPBP, CDH8, MSI2, OVOL2, SHISA6, SASH1, SEMA5A, MYLK4, INPP4B, POGLUT3, SV2B, ABCA13, LIPA, FBXW7, HYDIN, DST, NCAM2, ATP2B1, INVS, RFX6, PSPH, KSR1, CCSER1, TRPC4, PLCH1, ERC2, TMEM131, MLLT3, TIMD4, SUSD6, GLRA3, SACK1B, FAM221A, SYT6, ARHGEF6, PLXNA4, CR1L, DDO, TSPAN9, HS3ST4, NDST1, JPH2, HECA, DCBLD1, CUEDC1, RERE, PXDNL, HMG20A, PRDM6, GAP43, AFF3, RASL12, ATF7, STEAP1B, SRPK2, PPFIA2, ZNF704, NTRK3, NCOA3, PSMA1, WDR48, ANXA2, TBX15, IQGAP2, NKAIN1, STIM1, UCP3, GCNT2, SCML4, SNRPE, SPRY3, ARB2A, TSHZ2, GRID1, HIVEP2, SLC9A9, GLT8D2, JADE3, COX10, TSPAN5, LYPD6B, MYLIP, WDR27, PAQR5, GRHL2, SPTLC2, CKAP4, VWA8, ROS1, GPC6, MAST2, ZMAT4, KITLG, PDE4D, VCF2, BPTF, LMNTD1, EGLN1, CHST9, XYLT1, ST6GAL1, AMPD3, STXBP6, RASGEF1C, CADPS2, CTNNA2, EML1, COL18A1, IRAG1, MAP4, RAB11FIP4, KLF12, RALYL, RTRAF, ERAP1, HK2, MAP3K7, CTSV, ADGRL3, CCDC167, ELL2, CTIF, DSCAML1, ANK2, UPB1, SVEP1, CMTR1, C1QTNF1, ELOVL6, ZDHHC3, CRMP1, KIF6, TFDP2, CYYR1, NLGN4X, GPR137B, CREB5, GRK5, NOL4, PHF2, MTURN, SLC9C2, CDH11, ADAMTS6, MEGF11, SLC26A2, APPL1, PCDH15, SORCS2, SCUBE1, GPC5, RAB22A, PLCL1, RGS9, NTNG1, MICAL3, FYTTD1, KRT6B, TTBK2, SEMA3C, CDK6, PBX3, GPR55, CFAP299, PPM1H, DOP1B, PRMT8, TACR1, RREB1, DRC1, CPNE2, GRM5, ANKRD1, ITPR1, FNDC3B, TRDMT1, TRPC5, CCDC12, CYRIA, SCUBE3, GRM3, NID1, OPA1, EEFSEC, NFAT5, ACSL3, PIP5K1C, WFDC8, UQCC1, PRDM16, ECHS1, HNRNPL, FZD3, RYR3, HERC2, KCNIP3, SND1, AKAP13, EPS8, ATP6V1H, WDR91, AUTS2, CELF3, IBTK, ACOT12, CNTFR, VOPP1, RAMP1, DPYSL3, FUT5, CNTNAP2, RPIA, EVA1C, RAB31, SNTG1, AP2A2, ZNF143, TNIK, DDAH1, SORBS2, SMG6, CSMD1, SCARA3, BBX, MACROD1, WWOX, RUBCNL, LRP2, DYNC1I2, HCN1, IL27, GRHL3, HHAT, GALNTL6, TRAPPC10, SLC15A3, ITPR3, SERPINA1, CPE, NAV3, MSS51, STOML3, JAML, MAOA, TOGARAM2, SIAH2, RGL1, HEATR3, CNTNAP4, CFAP251, STUM, C18orf63, TBXAS1
Column: pbio.3000221.s009.xlsx-Table_S3-Unnamed_1

Paper: PMC9746999 (part 1 of 4)
